Source: Rummagene, which extracts columns of genes from supplementary tables. Genes are given as human symbols even where the study used another organism, and not in the table's order.

Genes (13): FAU HTR1E RPS18 RPS19 RPS20 RPS21 RPS23 RPS24 RPS25 RPS26 RPS27 RPS28 RPS29
Column: pharmaceuticals-17-00340.nxml-Table_5-Cultivar

Paper: PMC10975551
